Paper: PMC4718516
Gene lists read by software from the paper's tables and supplementary files (Rummagene). Names were converted to human gene symbols, whatever the organism studied; row order is not kept.

Column: pone.0144052.s002.xlsx-SDEGs_with_p-values_0_01-Gene_Symbol
Caption: were treated as “seed genes” which were then subjected to comprehensive network analysis. (See **S1 Table**)  List of 214 significantly differentially expressed genes (SDEGs).(XLSX)  Click here for additional data file
Genes (197): PSMB10, NDRG4, TOX2, CDK5R1, IFI27, ZBTB18, DDR1, BRK1, ATCAY, SYN1, RHBDF2, BEX3, NSD2, HCST, ATP6V1G2, JAK2, TRAFD1, SEC61A2, MAFB, CHRM3, HOPX, LGALS1, LMCD1, DNAH17, SERTM1, CSGALNACT1, TMEM132B, ARL8A, ASAH2B, CARD6, IGSF8, RGS10, YWHAG, KIF21A, PCDH8, CD200, GPR161, NEFL, CACNA2D3, HLA-DPA1, SDHC, COL5A2, AMD1, ZNRF1, SERF2, MID2, RPL28, P4HB, SMIM14, HPSE, VWF, NEFM, MKRN1, TRIM37, BEX2, MAP3K9, GCDH, MDH1, ADIRF, PGLS, ANKRD46, BASP1, TAGLN3, SLC2A13, NSF, NUDT1, ZNF839, CERS6, CAVIN1, GTF2IRD2, GDF11, FABP3, BCL6, NETO2, OAS2, RRAS, LIG4, GRIN2A, PLXDC2, DNM3, CARTPT, TYROBP, RPL18A, RBCK1, SCD, ATP2B4, KYNU, MYO1F, CAB39, MCM7, LPAR5, HTR4, B4GALT5, ALOX5, NME7, BEX5, PECAM1, LZTS1, PTPRK, CA12, TMEM119, SLC2A3, ICAM2, PNN, CYBA, ACTN1, KDM4B, RPL18, SH3TC1, ATP6V1H, ANKS1B, ARHGAP45, C1QA, SHB, NME6, ARHGEF3, DYNC1I1, NAPB, IGF2BP3, MICALL1, EFHC2, DDAH2, UGCG, KIF2A, CHGB, NIF3L1, KSR2, TMPRSS2, ECI1, ADGRB3, H2AJ, ANO3, ELF4, F2RL2, ZNF548, NRXN3, IFTAP, ROMO1, TRPT1, SLITRK4, RNF19B, PFN2, LEMD3, HCCS, N4BP2L1, ST6GALNAC5, MAPRE3, TGFBI, HSPB2, ARL8B, IMPA1, FGF13, PSEN1, SHROOM3, GAB1, TAFA1, CUX2, RPS27, HLA-DMB, ZXDA, TMEM158, SLC7A14, CAMK4, CSF1R, KLHL36, PSD3, S100A6, METTL6, TMEM237, CMTM5, DPEP2, FBXO10, CEP126, NAP1L2, LDB2, SYT6, LMO4, L3MBTL2, INTS4, SCN4B, SMAD3, JAM3, GRK3, CNGB1, EFR3A, SPRED2, WWTR1, PTDSS1, DCN, STXBP5L, NRXN1, HEY2, ZNF280B, GLT1D1, KCNAB1, BCL11A, LMBR1
